Gene lists read by software from the paper's tables and supplementary files (Rummagene). Names were converted to human gene symbols, whatever the organism studied; row order is not kept.

Genes (9): CCL2, IL21, IL18, CX3CL1, IL22, IL13, CCL20, CXCL13, IL6
Column: pone.0333029.s003.docx-0-Outcome_from_blood_test

Paper: PMC12507304
